Paper: PMC6065313
Source: Rummagene, which extracts columns of genes from supplementary tables. Genes are given as human symbols even where the study used another organism, and not in the table's order.

Column: 41467_2018_5369_MOESM5_ESM.xlsx-Sheet1-Unnamed_5
Caption: significantly prioritized genes (FDR < 0.05) for FEV1, FVC, and FEV1/FVC, respectively (Supplementary Data **3**)  Supplementary Data 3
Genes (85): GATA6 HOXB2 PRSS23 RBMS3 SETD1A GDF5 PDE3A ARHGAP23 COL16A1 PRR16 CRIM1 COL8A1 DSP NFAT5 PARD3B POFUT1 TWIST2 ARHGEF17 MMP15 ASXL1 RCN2 LMX1B HDAC7 ADAMTS2 EMP2 TGFBR3 FILIP1L LOXL4 NR4A2 ITGA1 TCF21 LOX FIP1L1 TGFB2 NUAK2 PPARD ITPRIP VANGL2 AHNAK MLLT6 TRIB2 TBX1 LRP1 FGD6 TSHZ3 RREB1 VGLL4 HHIP BMP4 NFIA ADAMTSL3 TCF15 THSD4 CTF1 PTCH1 STK3 PCGF2 GLIS3 SLC38A2 NPNT EVA1B BRD10 PLAG1 BCL7C SCARF2 CGNL1 C1GALT1 LTBP2 SH3PXD2A RARB EML4 PRSS8 HOXB1 EPOP SCUBE3 SPSB1 AFAP1 KANSL1 FGF7 TNS1 ADAM19 DLC1 DOT1L SFRP2 ISL2
